Paper: PMC11233559
Gene lists read by software from the paper's tables and supplementary files (Rummagene). Names were converted to human gene symbols, whatever the organism studied; row order is not kept.

Column: 41598_2024_Article_62469.nxml-Table_1-Core_target
Genes (6): AKT1, MAPK1, MAPK3, RELA, TNF, TP53

Column: 41598_2024_62469_MOESM2_ESM.xlsx-Sheet1-Supplementary_Table_S2_Information_of_312_potential_targets_of_GHQWG_active_compounds
Genes (310): ABCG2, ACACA, ACHE, ACP1, ACP3, ADCY2, ADH1C, ADRA1A, ADRA1B, ADRA1D, ADRA2A, ADRB1, ADRB2, AHR, AHSA1, AKR1B1, AKR1B10, AKR1C3, AKT1, ALB, ALDH3A1, ALOX5, APP, AR, BACE1, BAX, BBC3, BCHE, BCL2, BCL2L1, BIRC5, BMPR2, CA1, CA12, CA13, CA14, CA2, CA3, CA4, CA5A, CA5B, CA6, CA7, CA9, CACNA2D1, CALM1, CASP3, CASP7, CASP8, CASP9, CAV1, CCL2, CCNA2, CCNB1, CCND1, CD40LG, CD81, CDC25A, CDC25B, CDK1, CDK2, CDK4, CDKN1A, CDKN2A, CES2, CHEK1, CHEK2, CHRM1, CHRM2, CHRM3, CHRM4, CHRM5, CHRNA2, CHRNA7, CHUK, CLDN4, CNR2, COL1A1, COL3A1, CRH, CRP, CTNNB1, CTRB1, CTSD, CXCL10, CXCL11, CXCL2, CXCL8, CYP17A1, CYP19A1, CYP1A1, CYP1A2, CYP1B1, CYP3A4, CYP51A1, DCAF5, DIO1, DPEP1, DPP4, DRD1, DUOX2, E2F1, E2F2, EGF, EGFR, EIF6, ELK1, ERBB2, ERBB3, ESR1, ESR2, F3, F7, FAAH, FABP1, FABP3, FABP4, FABP5, FASLG, FASN, FDFT1, FGFR1, FN1, FOS, G6PD, GABBR1, GABRA1, GABRA2, GABRA3, GABRA5, GABRA6, GJA1, GJB1, GNRH1, GNRHR, GPBAR1, GRIA2, GRIN2D, GRM1, GRM5, GSK3B, GSTM1, GSTM2, GSTP1, HAS2, HIF1A, HK2, HMGCR, HMOX1, HSD11B1, HSD11B2, HSF1, HSPA5, HSPB1, HTR2A, ICAM1, IDO1, IFNG, IGF2, IGFBP3, IKBKB, IL10, IL1A, IL1B, IL2, IL4, IL6, INSR, IRF1, KCNH2, KCNMA1, KDR, LTA4H, LTB4R, MAOA, MAOB, MAP2, MAPK1, MAPK14, MAPK3, MAPK8, MAPK9, MCL1, MDM2, MET, MGAM, MMP1, MMP10, MMP2, MMP3, MMP9, MPO, MUC1, MYC, NCF1, NCOA1, NCOA2, NFE2L2, NFKBIA, NKX3-1, NOS2, NOS3, NPC1L1, NPEPPS, NQO1, NR1H3, NR1H4, NR1I2, NR1I3, NR3C1, NR3C2, NUF2, ODC1, OLR1, OPRM1, PARP1, PCNA, PCOLCE, PDE2A, PDE3A, PDE4D, PGR, PIK3CG, PIM1, PLA2G1B, PLAT, PLAU, POLB, PON1, POR, PPARA, PPARD, PPARG, PPP3CA, PREP, PRKCA, PRKCB, PRKCD, PRKCH, PRSS1, PSMD3, PTAFR, PTEN, PTGDR, PTGDR2, PTGER1, PTGER2, PTGER3, PTGER4, PTGES, PTGFR, PTGIR, PTGS1, PTGS2, PTPN1, PTPN11, PTPN2, PTPN6, PTPRF, PYGM, RAF1, RASA1, RASSF1, RB1, RELA, RORA, RORC, RUNX1T1, RUNX2, RXRA, RXRB, SCD, SCN5A, SELE, SERPINA6, SERPINE1, SHBG, SIGMAR1, SLC10A2, SLC22A6, SLC2A4, SLC5A2, SLC6A2, SLC6A3, SLC6A4, SLPI, SOAT1, SOAT2, SOD1, SPP1, SREBF2, STAT1, SULT1E1, TEP1, TERT, TGFB1, THBD, THRA, THRB, TNF, TOP1, TOP2A, TP53, TYR, VCAM1, VCP, VDR, VEGFA, XDH, XIAP

Column: 41598_2024_62469_MOESM3_ESM.xlsx-Sheet1-Table_S3_flu-related_genes
Genes (1593): AAAS, ABCB1, ABCB11, ABCB6, ABCC4, ABCF2, ABCG2, ABHD2, ABL1, ABO, ACE, ACE2, ACTB, ACTN4, ADA, ADAM17, ADAMTS4, ADAR, ADCY10, ADM, ADORA1, ADORA2A, ADORA2B, ADORA3, ADRA1A, ADRA1B, ADRA1D, ADRA2A, ADRB1, ADRB2, ADRB3, AGA, AGFG1, AHR, AHSA1, AIFM1, AIM2, AIMP2, AKR1C1, AKT1, AKTIP, ALB, ALG12, ALKBH2, ALKBH3, ANAPC13, ANAPC15, ANP32A, ANP32B, ANXA1, ANXA2, ANXA4, ANXA5, ANXA6, AP2M1, AP4E1, APCS, API5, APOBEC3F, APOBEC3G, APOL6, APP, APRT, AQP3, AQP4, ARCN1, AREG, ARHGAP21, ARIH1, ASGR2, ATCAY, ATF1, ATF2, ATF3, ATF4, ATF5, ATF6, ATF7, ATG16L1, ATM, ATN1, ATP1B1, ATP6AP1, ATP6AP2, ATP6V0C, ATP6V0D1, ATP6V0E2, ATP6V1A, ATP6V1B2, ATXN10, AVP, AXIN1, B2M, B3GAT1, B4GALNT2, BAD, BAMBI, BARHL2, BATF2, BAX, BBOX1, BCL2, BCL2L2, BDNF, BIK, BLOC1S6, BMX, BNIP3, BPI, BPIFA1, BRD4, BST2, BTK, BTLA, C1QA, C3, C4A, C4B, C4BPA, C4BPB, C5AR1, C8B, C9, CA1, CACNA1A, CACNA1C, CACNA1D, CACNA1F, CACNA1S, CACNB1, CACNB2, CACNB3, CACNB4, CALCA, CALCOCO2, CALR, CAMK2B, CAMP, CANX, CAP1, CARD14, CARD19, CARD9, CASP1, CASP3, CASP7, CASP8, CAT, CBL, CBLIF, CCL11, CCL18, CCL19, CCL2, CCL20, CCL21, CCL22, CCL24, CCL26, CCL3, CCL4, CCL5, CCL7, CCL8, CCND1, CCND3, CCNT1, CCR1, CCR2, CCR3, CCR5, CCR6, CCR7, CCT2, CD14, CD163, CD19, CD207, CD209, CD244, CD248, CD27, CD274, CD28, CD3D, CD4, CD40, CD40LG, CD46, CD55, CD58, CD69, CD70, CD74, CD79A, CD80, CD81, CD86, CD8A, CDC25B, CDC42, CDC73, CDK9, CDKN1B, CEACAM1, CEACAM3, CEACAM5, CEACAM6, CEBPB, CES1, CES2, CFAP97, CFH, CFHR1, CFI, CFP, CFTR, CGAS, CHD1, CHD3, CHD6, CHI3L1, CHRM1, CHRM2, CHRM3, CHRM4, CHRM5, CHRNA2, CHRNA3, CHRNA4, CHRNA7, CHRNB2, CHRNB4, CHST5, CHST6, CHUK, CISH, CLCA4, CLCN4, CLDN5, CLEC4A, CLEC4D, CLEC4M, CLEC5A, CLEC7A, CLIC1, CLK1, CLTA, CLTC, CLU, CLUH, CMAS, CMPK1, CNOT4, CNTN1, COIL, COL9A1, COPA, COPB1, COPB2, COPG1, COQ10A, COX5A, COX6C, CP, CPSF1, CPSF3, CPSF4, CPT2, CPVL, CR1, CR2, CREB1, CREBBP, CRK, CRKL, CRP, CSF2, CSF2RB, CSF3, CSN1S1, CSN2, CSN3, CSNK1A1, CSNK2A1, CSNK2A2, CTHRC1, CTLA4, CTNNB1, CTR9, CTSB, CTSD, CTSG, CTSW, CTTN, CXCL1, CXCL10, CXCL11, CXCL13, CXCL14, CXCL2, CXCL5, CXCL8, CXCL9, CXCR1, CXCR2, CXCR3, CXCR4, CXCR5, CXCR6, CYBA, CYBB, CYLD, CYP17A1, CYP1A1, CYP1A2, CYP1B1, CYP2A6, CYP2B6, CYP2C19, CYP2C8, CYP2D6, CYP2E1, CYP3A4, CYP3A5, CYP3A7, DAG1, DBH, DBR1, DBT, DCAF1, DCTN4, DDIT3, DDR1, DDX17, DDX21, DDX39B, DDX3X, DDX5, DDX60, DEFA1, DEFA4, DEFA5, DEFA6, DEFB1, DEFB103B, DEFB4A, DHFR, DHPS, DHRS2, DHX16, DHX30, DHX36, DHX58, DHX8, DHX9, DLG1, DLG2, DMBT1, DMD, DNAH8, DNAJA1, DNAJB1, DNAJB13, DNAJC3, DNM1, DNM3, DNMT1, DNMT3B, DOCK3, DOT1L, DPEP1, DPF2, DPP4, DR1, DRC4, DTX3, DUOX1, DUOX2, DUSP1, DUSP5, DYNC1H1, DYNC2H1, EBI3, EDN1, EDNRA, EEF1A1, EEF1D, EGFR, EGLN1, EGLN2, EGLN3, EIF2AK2, EIF2AK3, EIF2B4, EIF2S1, EIF3A, EIF3B, EIF3D, EIF3G, EIF3L, EIF4A1, EIF4A2, EIF4A3, EIF4B, EIF4E, EIF4G1, ELANE, ELAVL1, ELF5, ELN, EMC1, ENO1, ENO2, ENTPD1, EPHA3, EPHB2, EPHX1, EPN1, EPRS1, ERAP2, ERGIC3, ERI1, ERN1, ERVW-1, ESCO2, EZR, F2, F2R, F2RL1, F2RL2, F2RL3, F3, FAAH, FAS, FASLG, FAU, FBL, FBXW7, FCGR1A, FCGR2A, FCGR3A, FCN1, FCN3, FDPS, FECH, FFAR2, FGF2, FGF9, FGFR1, FHL2, FKBP5, FKBP8, FLNA, FLT4, FMR1, FMR1NB, FN1, FOLH1, FOS, FOXP3, FPR2, FST, FURIN, FYB1, G3BP2, G6PD, GABPA, GALE, GALNS, GALNT3, GAPDH, GAST, GATA2, GBF1, GBP1, GBP2, GBP3, GBP5, GBP7, GCLC, GCM1, GDNF, GFM1, GINS4, GLDC, GLI1, GLRX, GLUL, GNB1, GNB2, GNE, GNS, GOLPH3, GOLT1B, GP2, GPI, GPT, GRAP2, GRIN1, GRIN2A, GRIN2B, GRIN2C, GRIN2D, GRIN3A, GRIN3B, GRN, GRSF1, GSTM1, GSTM3, GSTP1, GTF2F1, GTF2F2, GTF2H3, GTF3C3, GUSB, GYPA, GYPB, GYPE, GZMA, GZMB, H2AC4, H2BC15, HACD1, HAVCR2, HAX1, HBG2, HCFC2, HCRT, HCRTR2, HDAC1, HDAC4, HDAC6, HDAC8, HERC5, HERC6, HFE, HIF1A, HLA-A, HLA-B, HLA-C, HLA-DMA, HLA-DPB1, HLA-DQB1, HLA-DRA, HLA-DRB1, HLA-E, HLA-G, HMGB1, HMOX1, HNRNPA1, HNRNPA2B1, HNRNPAB, HNRNPC, HNRNPD, HNRNPF, HNRNPK, HNRNPL, HNRNPM, HNRNPR, HNRNPU, HNRNPUL1, HOXD13, HP, HPX, HRH1, HRH4, HSF4, HSP90AA1, HSP90AB1, HSP90B1, HSPA1A, HSPA1B, HSPA4, HSPA5, HSPA8, HSPD1, HSPG2, HTRA1, HUNK, ICAM1, ICOS, ICOSLG, IDO1, IFI16, IFI27, IFI30, IFI35, IFI44, IFI44L, IFI6, IFIH1, IFIT1, IFIT2, IFIT3, IFIT5, IFITM1, IFITM2, IFITM3, IFNA1, IFNA13, IFNA17, IFNA2, IFNAR1, IFNAR2, IFNAR2-IL10RB, IFNB1, IFNG, IFNGR1, IFNL1, IFNL2, IFNL3, IFNLR1, IFRD1, IGF1, IGF2BP1, IGLL5, IK, IKBKB, IKBKE, IKBKG, IL10, IL10RA, IL10RB, IL11, IL12A, IL12B, IL13, IL15, IL15RA, IL16, IL17A, IL17D, IL17F, IL17RA, IL18, IL18R1, IL1A, IL1B, IL1R1, IL1RN, IL2, IL21, IL22, IL22RA1, IL23A, IL24, IL27, IL2RA, IL2RB, IL2RG, IL3, IL32, IL33, IL34, IL36G, IL37, IL3RA, IL4, IL5, IL6, IL6R, IL6ST, IL7, IL7R, IL9, ILF2, ILF3, INS, IPO5, IRAK4, IRF1, IRF3, IRF5, IRF7, IRF9, ISG15, ISG20, ITCH, ITGA1, ITGA5, ITGAE, ITGAM, ITGB1, ITGB2, ITGB6, ITIH4, ITK, ITLN1, ITM2C, ITPR1, ITPR2, ITPR3, IVNS1ABP, JAK1, JDP2, JUN, KANSL1, KAT2A, KAT2B, KAT5, KCNH2, KCNK2, KCNN4, KDM1A, KDM5D, KIF13A, KIF18A, KIR2DL1, KIR2DL2, KIR2DL5A, KIR2DL5B, KIR2DS5, KIR3DS1, KLF6, KLK1, KLK11, KLK12, KLK5, KLRD1, KLRK1, KNG1, KPNA1, KPNA2, KPNA3, KPNA4, KPNA5, KPNA6, KPNA7, KPNB1, KRIT1, KRT13, KRT31, KRT32, LACTB, LAIR1, LAMC2, LAMP1, LAMP3, LAP3, LARP1, LBP, LBR, LDLR, LEO1, LGALS1, LGALS8, LGALS9, LGI1, LHX3, LILRA4, LILRB1, LIPE, LITAF, LLGL2, LNPEP, LOC102723407, LOC102724971, LPO, LPXN, LRIT1, LRP1B, LRPPRC, LSAMP, LSM14A, LTA, LTF, LY6E, LY6G6C, LY96, LYST, LYZ, LZTR1, M6PR, MAGEA3, MAGI1, MALT1, MAOA, MAOB, MAP1LC3A, MAP2K1, MAP3K14, MAP3K5, MAP3K7, MAPK1, MAPK10, MAPK14, MAPK15, MAPK3, MAPK4, MAPK6, MAPK7, MAPK8, MAPKAPK2, MAPKAPK3, MARCHF1, MARCHF2, MARCHF4, MARCHF8, MARCHF9, MASP2, MAVS, MBL2, MBP, MBTPS1, MCRS1, MDM2, MECR, MED1, MED6, MFAP1, MFN2, MICB, MIF, MLANA, MLKL, MMP12, MMP13, MMP2, MMP3, MMP8, MMP9, MOAP1, MOG, MORC3, MOV10, MPIG6B, MPO, MPP2, MPPE1, MR1, MRC1, MSN, MT-CO2, MT-ND1, MTOR, MTSS2, MUC1, MUC2, MUC4, MUC5AC, MUC5B, MX1, MX2, MXD1, MYBPC3, MYC, MYD88, MYDGF, MYH10, MYH9, MYL1, MYO1G, MYO6, NAA10, NAGA, NAPSA, NAT2, NBR1, NCBP1, NCF1, NCF2, NCF4, NCR1, NCR2, NDC1, NDFIP1, NDRG1, NEDD4, NEFL, NEU1, NEU2, NEU3, NF1, NFATC1, NFE2L2, NFKB1, NFKBIA, NFKBIB, NFKBIL1, NGF, NHERF1, NHS, NIPBL, NKX2-1, NLRC5, NLRP3, NLRX1, NMB, NMBR, NME1, NMI, NOLC1, NOS1, NOS2, NOS3, NOX4, NPL, NPM1, NQO2, NR1I2, NR1I3, NR2F2, NR3C1, NR4A3, NRAS, NSMCE3, NT5C2, NT5E, NUCLEOLIN, NUMA1, NUP107, NUP133, NUP153, NUP155, NUP160, NUP188, NUP205, NUP210, NUP214, NUP35, NUP37, NUP42, NUP43, NUP50, NUP54, NUP58, NUP62, NUP85, NUP88, NUP93, NUP98, NXF1, NXT1, OAS1, OAS2, OAS3, OASL, OAT, OCA2, ODC1, OGA, OGFOD1, OGFOD2, OGT, OMP, OPN1SW, OPRD1, OPRK1, OPRM1, OPTN, OSM, OTC, OTUB1, OTULIN, P2RY11, P2RY6, P3H1, P3H2, P3H3, P4HA1, P4HTM, PA2G4, PABPC1, PABPC4, PABPN1, PADI4, PAF1, PAGR1, PAK1, PAM, PARP1, PARP12, PAX5, PBRM1, PCBP1, PCNA, PCSK5, PCSK6, PDCD1, PDE10A, PDE11A, PDE1A, PDE1B, PDE1C, PDE2A, PDE3A, PDE3B, PDE4A, PDE4B, PDE4C, PDE4D, PDE5A, PDE6A, PDE6B, PDE6C, PDE7A, PDE7B, PDE8A, PDE8B, PDE9A, PDIA3, PDPN, PEBP1, PEPD, PER2, PGD, PGRMC1, PHYH, PI3, PIK3C2A, PIK3C2B, PIK3CA, PIK3CB, PIK3CD, PIK3CG, PIK3R1, PIK3R2, PIN1, PIP, PKD1, PKM, PKP2, PLA2G4A, PLA2G7, PLAAT4, PLAT, PLCG1, PLCG2, PLD2, PLG, PLOD1, PLOD2, PLOD3, PLPPR4, PLSCR1, PMEL, PML, PNLIP, PNP, POLDIP2, POLI, POLR1C, POLR2A, POLR2B, POLR2C, POLR2D, POLR2E, POLR2F, POLR2G, POLR2H, POLR2I, POLR2J, POLR2K, POLR2L, POM121, POMT1, PON1, POTEF, POU1F1, PPAN, PPAN-P2RY11, PPARG, PPBP, PPIA, PPIE, PPP1CA, PPP1R10, PPP1R14D, PPP6C, PRAP1, PRDM1, PRDX2, PRDX6, PRF1, PRKAA1, PRKAA2, PRKAB1, PRKAB2, PRKAG1, PRKAG2, PRKAG3, PRKCA, PRKCD, PRKCE, PRKCQ, PRKD3, PRKDC, PRKRA, PRNP, PRPF18, PRPF19, PRPF8, PRPS1, PRRT1, PRSS1, PRSS27, PRSS3, PRSS8, PRTN3, PSENEN, PSMA1, PSMA2, PSMA3, PSMA4, PSMA5, PSMA6, PSMA7, PSMB1, PSMB2, PSMB3, PSMB4, PSMB5, PSMB8, PSMC6, PSMD14, PTAFR, PTCH1, PTEN, PTGES3, PTGS1, PTGS2, PTK2, PTN, PTPA, PTPN1, PTPN11, PTPN22, PTPRC, PTPRN, PTX3, PYCARD, RAB11A, RAB39B, RAB5A, RAC1, RAC2, RACK1, RAE1, RAF1, RAN, RANBP2, RANBP3, RBM14, RBM45, RBMX, RBP4, RDX, RECK, RELA, REN, RETN, RETREG3, RHOA, RIGI, RIPK3, RNASE3, RNASEK, RNASEL, RNF128, RNF19A, RNF43, RNF5, RNPC3, ROBO3, ROBO4, ROM1, RORA, RPGR, RPL10, RPL10A, RPL10L, RPL11, RPL12, RPL13, RPL13A, RPL14, RPL15, RPL17, RPL18, RPL18A, RPL19, RPL21, RPL22, RPL22L1, RPL23, RPL23A, RPL24, RPL26, RPL26L1, RPL27, RPL27A, RPL28, RPL29, RPL3, RPL30, RPL31, RPL32, RPL34, RPL35, RPL35A, RPL36, RPL36A, RPL36AL, RPL37, RPL37A, RPL38, RPL39, RPL39L, RPL3L, RPL4, RPL41, RPL5, RPL6, RPL7, RPL7A, RPL8, RPL9, RPLP0, RPLP1, RPLP2, RPS10, RPS11, RPS12, RPS13, RPS14, RPS15, RPS15A, RPS16, RPS17, RPS18, RPS19, RPS2, RPS20, RPS21, RPS23, RPS24, RPS25, RPS26, RPS27, RPS27A, RPS27L, RPS28, RPS29, RPS3, RPS3A, RPS4X, RPS4Y1, RPS4Y2, RPS5, RPS6, RPS6KA3, RPS6KB1, RPS7, RPS8, RPS9, RPSA, RRP1B, RSAD2, RTF1, RTF2, RTL1, RTP4, RTRAF, RUNX1, RUVBL2, RYR1, S100A8, S100A9, S100B, S1PR1, SAA1, SAA4, SAFB, SAMD9, SAMHD1, SARDH, SARS1, SARS2, SASH3, SCGB1A1, SCN10A, SCN11A, SCN1A, SCN2A, SCN3A, SCN4A, SCN5A, SCN7A, SCN8A, SCN9A, SCNN1A, SCNN1B, SCNN1G, SCO2, SCRIB, SCT, SCTR, SDS, SEA, SEC13, SEC14L2, SEH1L, SELENON, SELL, SELP, SERINC5, SERPINA1, SERPINA3, SERPINB1, SERPINB6, SERPINE1, SERPING1, SERTAD3, SF3B1, SF3B6, SFPQ, SFTPA1, SFTPA2, SFTPB, SFTPC, SFTPD, SGK1, SGPL1, SH3GLB2, SHCBP1, SIGLEC1, SIGLEC14, SIGLEC5, SIGMAR1, SIVA1, SKIC8, SLA, SLAMF6, SLBP, SLC11A1, SLC12A7, SLC15A1, SLC22A1, SLC22A2, SLC22A6, SLC22A8, SLC23A1, SLC23A2, SLC25A6, SLC26A9, SLC2A1, SLC2A4, SLC6A14, SLC6A2, SLC6A3, SLC6A4, SLC7A1, SLC9A3, SLC9A6, SLCO1A2, SLIT2, SLPI, SMS, SMU1, SNAP25, SNRNP70, SNW1, SNX2, SOCS1, SOCS3, SOCS4, SOCS5, SOD1, SOD2, SON, SORBS1, SPAG9, SPHK1, SPHK2, SPINK6, SPINT1, SPINT2, SPN, SPP1, SQSTM1, SRC, SRGAP1, SRL, SRSF2, ST14, ST3GAL1, ST3GAL4, ST6GAL1, ST6GALNAC5, STAT1, STAT2, STAT3, STAU1, STING1, STRN, STRN3, STT3B, STX1A, SULT1A1, SULT1A3, SUMO1, SUPT5H, SYK, TACR1, TAF6, TANK, TAP1, TAP2, TASL, TBK1, TBL3, TBP, TBX21, TDO2, TDRD7, TEC, TECPR2, TF, TFAP2A, TFE3, TFRC, TGFB1, TGM2, TGM7, THAP12, THRAP3, TICAM1, TIMP1, TIMP2, TIRAP, TLR1, TLR10, TLR2, TLR3, TLR4, TLR5, TLR6, TLR7, TLR8, TLR9, TMLHE, TMPO, TMPRSS11A, TMPRSS11D, TMPRSS11E, TMPRSS13, TMPRSS15, TMPRSS2, TMPRSS4, TNF, TNFAIP3, TNFAIP6, TNFRSF18, TNFRSF1A, TNFRSF1B, TNFRSF25, TNFRSF6B, TNFRSF9, TNFSF10, TNFSF13B, TNFSF9, TNK2, TNKS2, TNPO1, TNPO3, TOMM40, TOR1B, TP53, TPP2, TPR, TPSAB1, TRA, TRADD, TRAF3, TRAF6, TRAP1, TRAPPC6A, TRB, TREM1, TRERF1, TREX1, TRIM14, TRIM21, TRIM22, TRIM23, TRIM25, TRIM28, TRIM29, TRIM31, TRIM32, TRIM34, TRIM35, TRIM41, TRIM46, TRIM56, TRIM60, TRMT61A, TRPM8, TRPV1, TRPV3, TSG101, TSLP, TSPOAP1, TSSK6, TTF2, TTR, TUBA1A, TUBB, TUFM, TXK, TXN, TXNL4A, TXNRD1, TYK2, U2AF2, UBA52, UBA7, UBAC2, UBB, UBC, UBD, UBE2D2, UBE2E1, UBE2E2, UBE2I, UBE2L6, UBE2N, UCK2, UGT1A1, UGT1A10, UGT1A3, UGT1A6, UGT1A7, UGT1A8, UGT1A9, UGT2B15, UGT2B17, UGT2B4, UGT2B7, ULK1, UMOD, UNC93B1, UPF1, USP11, USP25, VCP, VDAC1, VEGFA, VHLL, VIM, VIP, VNN1, VPS28, VPS4A, VPS4B, VPS72, VTN, WDR1, WDR33, WDR83, WNT9A, XAB2, XAF1, XBP1, XCL1, XCR1, XDH, XK, XPO1, XPO6, XRCC1, XRN1, XYLB, YBX1, YBX3, YTHDC1, ZBP1, ZBTB25, ZC3H11A, ZC3H12A, ZC3HAV1, ZCCHC2, ZDHHC22, ZFP36, ZFP36L1, ZFYVE9, ZMPSTE24, ZMYND10, ZNF17, ZNF251, ZNF365, ZYX

Column: 41598_2024_62469_MOESM4_ESM.xlsx-Sheet1-Table_S4_The_putative_targets_of_GHQWG_against_flu
Genes (134): ABCG2, ADRA1A, ADRA1B, ADRA1D, ADRA2A, ADRB1, ADRB2, AHR, AHSA1, AKT1, ALB, APP, BAX, BCL2, CA1, CASP3, CASP7, CASP8, CCL2, CCND1, CD40LG, CD81, CDC25B, CES2, CHRM1, CHRM2, CHRM3, CHRM4, CHRM5, CHRNA2, CHRNA7, CHUK, CRP, CTNNB1, CTSD, CXCL10, CXCL11, CXCL2, CYP17A1, CYP1A1, CYP1A2, CYP1B1, CYP3A4, DPEP1, DPP4, DUOX2, EGFR, F3, FAAH, FASLG, FGFR1, FN1, FOS, G6PD, GRIN2D, GSTM1, GSTP1, HIF1A, HMOX1, HSPA5, ICAM1, IDO1, IFNG, IKBKB, IL10, IL1A, IL1B, IL2, IL4, IL6, IRF1, KCNH2, MAOA, MAOB, MAPK1, MAPK14, MAPK3, MAPK8, MDM2, MMP2, MMP3, MMP9, MPO, MUC1, MYC, NCF1, NFE2L2, NFKBIA, NOS2, NOS3, NR1I2, NR1I3, NR3C1, ODC1, OPRM1, PARP1, PCNA, PDE2A, PDE3A, PDE4D, PIK3CG, PLAT, PON1, PPARG, PRKCA, PRKCD, PRSS1, PTAFR, PTEN, PTGS1, PTGS2, PTPN1, PTPN11, RAF1, RELA, RORA, SCN5A, SERPINE1, SIGMAR1, SLC22A6, SLC2A4, SLC6A2, SLC6A3, SLC6A4, SLPI, SOD1, SPP1, STAT1, TGFB1, TNF, TP53, VCP, VEGFA, XDH

Column: 41598_2024_62469_MOESM5_ESM.xlsx-Sheet1-Target
Genes (109): ADRA1A, ADRA1B, ADRB2, AHR, AKT1, ALB, APP, BAX, BCL2, CASP3, CASP7, CASP8, CCL2, CCND1, CD40LG, CD81, CDC25B, CES2, CHRM1, CHRNA2, CHRNA7, CHUK, CRP, CTNNB1, CXCL10, CXCL11, CXCL2, CYP17A1, CYP1A1, CYP1A2, CYP1B1, CYP3A4, DPP4, EGFR, FASLG, FGFR1, FN1, FOS, G6PD, GSTM1, GSTP1, HIF1A, HMOX1, HSPA5, ICAM1, IDO1, IFNG, IKBKB, IL10, IL1A, IL1B, IL2, IL4, IL6, IRF1, KCNH2, MAOA, MAOB, MAPK1, MAPK14, MAPK3, MAPK8, MDM2, MMP2, MMP3, MMP9, MPO, MUC1, MYC, NCF1, NFE2L2, NFKBIA, NOS2, NOS3, NR1I2, NR1I3, NR3C1, PARP1, PCNA, PDE4D, PIK3CG, PLAT, PON1, PPARG, PRKCA, PRKCD, PRSS1, PTAFR, PTEN, PTGS1, PTGS2, PTPN1, PTPN11, RAF1, RELA, RORA, SCN5A, SERPINE1, SIGMAR1, SLC2A4, SOD1, SPP1, STAT1, TGFB1, TNF, TP53, VCP, VEGFA, XDH
